Source: Rummagene, which extracts columns of genes from supplementary tables. Genes are given as human symbols even where the study used another organism, and not in the table's order.

Genes (12): BLK BMX BRAF BRSK1 BRSK2 BTK CAMK1D CAMK2A CAMK2B CAMK2D CAMK2G PTK6
Column: 42003_2024_5810_MOESM1_ESM.pdf-17-Unnamed_1; 42003_2024_5810_MOESM2_ESM.pdf-18-Unnamed_1

Genes (10): CLK1 CLK2 CLK3 CLK4 CSK DAPK1 DAPK3 DCLK2 DDR1 RAF1
Column: 42003_2024_5810_MOESM1_ESM.pdf-17-Unnamed_5; 42003_2024_5810_MOESM2_ESM.pdf-18-Unnamed_5

Genes (8): BUB1B CRYBG1 DRG1 EPHA5 EPHB1 EPHB3 MMP11 SDCBP
Column: 42003_2024_5810_MOESM1_ESM.pdf-24-Conc_Tested_μM; 42003_2024_5810_MOESM2_ESM.pdf-25-Conc_Tested_μM

Genes (9): CERK MAPKAPK5 PKN1 PKN2 PLK1 PLK3 PLK4 PRKACA PRKCZ
Column: 42003_2024_5810_MOESM1_ESM.pdf-29-Kinase; 42003_2024_5810_MOESM2_ESM.pdf-30-Kinase

Genes (8): MID1 MST1R RET RIPK2 ROCK1 ROCK2 ROS1 RPS6KA1
Column: 42003_2024_5810_MOESM1_ESM.pdf-36-Kinase; 42003_2024_5810_MOESM2_ESM.pdf-37-Kinase

Genes (8): SIK2 SLK SPHK1 SPHK2 SRC SRMS SRPK1 SRPK2
Column: 42003_2024_5810_MOESM1_ESM.pdf-38-Kinase; 42003_2024_5810_MOESM2_ESM.pdf-39-Kinase

Paper: PMC10897414
